Source: Rummagene, which extracts columns of genes from supplementary tables. Genes are given as human symbols even where the study used another organism, and not in the table's order.

Genes (39): BCL2L1 BIRC2 CASP3 BAG4 BCL2L2 CARD8 BCL2L10 BIK BNIP1 ABL1 BIRC3 CARD6 CASP10 CASP4 BAG1 CASP2 BCL2 BAD BRAF BNIP3L BCL10 CASP14 BAK1 BID BNIP3 XIAP APAF1 CASP6 BIRC6 CASP1 BCLAF1 BCL2L11 BCL2A1 BAX BNIP2 BAG3 CASP5 AKT1 BFAR
Column: 1471-2407-10-377.nxml--Genes
Caption: array technology was exploited to examine the transcript levels of 84 AM genes in CD**3**  Differentially expressed genes in chemoresistant patients respect to chemosensitive patientsAPAF1BCL2A1BCL2L1BIRC2BIRC3CD40LGCIDEBFASFASLGTNFRSF25TNFSF10

Genes (40): NOD1 TNFRSF10B CASP9 TP53BP2 DAPK1 CASP8 LTBR CFLAR CIDEB TNFSF10 RIPK2 TNF TNFRSF11B CD40LG FADD GADD45A MCL1 TNFRSF1A TP53 HRK FASLG CIDEA TP73 TNFRSF9 DFFA CD40 TNFRSF10A CD27 NAIP NOL3 LTA CASP7 CRADD TNFRSF21 PYCARD TNFSF8 FAS IGF1R TNFRSF25 CD70
Column: 1471-2407-10-377.nxml--Genes_1

Genes (11): APAF1 BIRC3 FAS CD40LG BIRC2 FASLG TNFRSF25 CIDEB BCL2L1 TNFSF10 BCL2A1
Column: 1471-2407-10-377.nxml--Gene_Symbol

Paper: PMC2914706
